Source: Rummagene, which extracts columns of genes from supplementary tables. Genes are given as human symbols even where the study used another organism, and not in the table's order.

Genes (13): RPS20, RPS21, RPS16, RPS25, PSMD1, RPS5, RPS18, RPS15, RPS17, RPS24, RPS13, RPS19, RPS23
Column: sj-pdf-1-whe-10.1177_17455057241275441.pdf-7-

Paper: PMC11378233
